Source: Rummagene, which extracts columns of genes from supplementary tables. Genes are given as human symbols even where the study used another organism, and not in the table's order.

Genes (384): PEG3, TBX3, EGFL6, DIO2, SOBP, ZCCHC24, CBX6, WFS1, MYO15B, COL1A1, GDF7, MICAL1, LOXL2, STXBP1, SEMA5A, NR2F2, TBX2, RAI14, GSDME, ILF3, GARRE1, IGFBP4, SERPINH1, S100PBP, SRPX, MAGI2, MMP11, NID1, MUC1, MTF2, NR4A1, BHMT2, FOS, NDN, OSBPL8, TCFL5, RBM47, JARID2, PDS5B, BNC2, CD248, PTN, ALDH1A1, CP, HSPA2, IQGAP1, ZFPM2, TULP3, IGF1, FEZ1, RFTN1, CALD1, TFF3, MGRN1, ADAM28, WASHC4, CYP1B1, GYPC, RNF144A, NCOA3, SPARC, COL5A1, NREP, LSR, MXRA7, TNC, BARD1, BCAT1, SCUBE2, TMEM45A, SLC5A3, HTR2B, FGF1, SMARCC2, NBN, LPIN1, DPP6, PCOLCE, RGL1, SLC24A3, RHOBTB3, MUC5AC, VSTM4, ZYX, EFEMP2, RABAC1, NOLC1, OLFML1, RYBP, TCF4, P2RY14, VPS13B, MEF2C, EDNRA, CTSK, COL15A1, TP53BP1, SPINT1, FAP, ZCCHC14, CSRP2, CDH11, MITF, INHBA, PSME4, TSPYL5, SRPX2, ZBTB38, TPST1, LAMA4, BMP1, CRISPLD2, WNT4, ANK2, QKI, TIE1, SNAI2, SERPINF1, DPY19L1, B4GALT1, RGS4, MAF, TGFBI, SACS, MXRA8, MRC2, VAV3, SNX1, PIP5K1B, HADHA, GPX7, HDAC4, MYH10, PTH1R, SCAF11, RBMS1, PTPRF, RHOBTB1, PAX8, SLC44A4, IGFBP6, HEPH, FJX1, ZBTB20, PURA, SIN3B, TFAP2A, ZMIZ1, C14orf132, NR2F6, SLC23A2, VCAN, DKK3, SCG5, FAM216A, EBP, PRKD1, PRSS8, PMP22, SOCS2, ZDHHC17, EFS, NDNF, PARVA, AKT3, NCOA1, APBB2, THY1, MFAP4, IRS2, PLAT, SRRM2, PLPP1, SETBP1, CLIP2, ATXN2, MAN1A1, SMARCB1, ARHGEF40, PDGFRL, MISP, HERC2, TMEM204, PGRMC1, KMO, OGN, FBN1, THBS2, SLC7A5, BASP1, SYNCRIP, PDGFD, CLEC2B, LCAT, TRANK1, HBB, EZR, CCL5, DLC1, RUNX1T1, CACNA1D, TRAM2, BMERB1, FOSB, COL5A2, PTCH1, ACTR2, EGR1, SF3B1, PAMR1, DPYSL4, ADAM12, TBL1X, RAMP1, CRABP2, NAP1L3, CFB, OLFM1, PAGE4, ASMTL, FHOD3, NRP1, UBE2H, PDLIM2, AXL, JAM3, ABL1, GOSR1, FOXL2, ZFTA, TMOD1, CEP15, SYNE1, EMP3, PTPRD, FGF13, ABLIM1, PFKM, FBLN5, NAV3, SPINT2, SPTAN1, TBC1D2B, DUSP7, SFN, ID3, DHX9, GPRASP1, PSD3, SMAD3, WFDC1, GLIPR1, SNCAIP, MAGEH1, TGFB1, TRPC1, TRO, PXDN, OLFML2A, CLIP3, LGALS1, C1R, CORO2B, ADAMTS9, JUN, NR2F1, WNT2, MME, WNT5A, LDB2, HOXA5, IFFO1, MFAP2, CDH2, PNMA2, GJA1, COL16A1, OSR2, TGM2, GATA2, SPP1, HOXD4, DNM1, SNED1, MAGED1, HEG1, RBM25, ARMCX1, DCHS1, BCLAF1, EFEMP1, C1S, INPP5F, ECM1, MLLT11, NXN, NES, CHSY1, AOPEP, KLHL22, PRKCA, ATXN1, TSPYL2, PENK, ROR1, GRIN1, ATP2A2, UBE2I, PRSS23, DIP2C, ADAMTS5, PSIP1, MAP3K12, LTBP4, CACNA1G, CLEC11A, NUDT3, ISLR, FBXO17, RBFOX2, CD93, RASL11B, ZNF516, RO60, ATP8A2, IL15, F13A1, GUSB, SLC18A2, CDO1, CHI3L1, ENG, ZEB1, NR3C1, MYLIP, F11R, MARF1, UBXN4, ITGB4, PLOD2, COL7A1, DDR2, LHFPL6, LAD1, KIDINS220, ADISSP, RAB31, NLGN4X, CUX1, PDLIM5, SPTBN1, VPS37A, CXCL12, VASH1, LUC7L3, JAM2, HOXA11, SFRP1, FAM114A1, GSPT2, TLE4, NPR2, SFRP4, TMEM120B, CEP68, HOPX, HSD11B2, KANK2, DLG5, CLDN4, HSPA12A, DUSP2, COX7A1, TRIB2, ELP5, CACNB3, WT1, ETV1, LAMC3, IL11RA, GOLGA2, MYO6, ST14, PCSK5
Column: 12672_2025_2086_MOESM1_ESM.xlsx-GSE115810筛选基因结果后-Gene_symbol

Genes (1056): TMED10, HNRNPU, ACP3, PHF3, SPECC1L, ATP10A, CD164, SH2B1, CUL3, PKNOX2, CACYBP, NFIC, DYRK4, MAST3, IGF1, DUSP10, RBMX2, C1S, NASP, CDS2, JCAD, SLC2A1, TGM2, ITPKB, IFFO1, PTPRD, LDB2, SNTB2, CFB, ZYX, PKP4, TMPRSS2, NUP210, NAP1L1, EIF4E, JAM2, EXT2, STAG1, PLIN2, SIRPA, MED13L, TACC1, LMOD1, VAMP5, PLEKHO1, RXRA, KIAA0513, POMZP3, DOT1L, JARID2, ZFPM2, PCIF1, DHX34, NCOA3, HTR1E, FOXL2, OAS3, NUPR1, ANAPC2, PDZD2, FGFR1, F11R, PASK, PLSCR4, BACE1, PDS5B, NDC1, FANCL, PFKFB4, SYNE1, HSPA6, APEH, CSDC2, SPINT1, OLFML3, SLC18A2, CDK2AP2, NAB1, ARFGAP1, LARP6, EPHB6, TMEM268, FHL1, PIAS1, SLC11A2, ALDH7A1, SORL1, DNMBP, CDK10, CASP9, LAMC3, PXDN, LYN, REV3L, AGPS, TRABD, TBX2, CTDSP1, PCBD1, YY1, TECPR2, FAM216A, EEF1E1, FLII, THAP7, PLSCR1, DMPK, FPR3, RAD23A, FRAT1, DSG2, LMF1, SNAP25, TMC6, DPP3, ASTN2, DNAH3, STX3, RGL1, ADRA2C, FYN, COL1A1, NOP14, VAV3, PGAP4, PRND, SPOP, RPRM, PROCR, TIMM22, ATP8A2, C1orf216, SRPK1, HOXD11, ALOX5, PTPN18, NPFF, ZBTB16, ITGB4, TFAP2A, ICA1, CNTNAP1, KYAT1, IFIT2, DENND2B, ITPR3, GALNT3, TDP1, ESRP1, STEAP1, ARFGAP2, ABCC8, NAA60, PRSS12, SYNC, PALM, PGAP6, THRAP3, PDPN, CENPT, WNT5A, GDF15, SPART, RNF144A, RER1, CLEC2B, SPATA20, SOCS2, PPP4R3A, CDIP1, INCENP, SHC2, TMEM35A, CSPP1, CPQ, OGA, NCOA1, SCAMP3, VEGFA, ME3, GPI, GPR161, SLC23A2, CFDP1, PPM1F, KPNA4, IL11RA, WT1, PGRMC2, CAMK1, AKAP1, MTMR9, TIPRL, PDZRN3, MXRA7, RASSF2, TTC28, CD248, MPZL1, GNA11, CILP, PIP5K1C, ZBED5, GREB1, MECOM, TMEM41B, NFE2L1, MAMLD1, ERBB3, MMUT, JUN, NFIB, HSPA2, SOX15, SLC2A8, MAP7, CHMP6, DR1, RELA, P2RY14, ERC1, MNT, MEF2C, HCFC1R1, SC5D, ARFGEF1, LRRC61, CEP68, FBN1, LTBP4, CBFA2T3, HSPB2, ZC3H14, NFATC4, CDC27, VSTM4, SLC1A4, MICAL1, GLUL, HSPB7, FAM169A, EXOC2, IP6K2, GNG11, CKMT2, NPTXR, PSME1, TOX4, PCBP4, DCUN1D2, NCF2, ZNF764, MIA3, ATP5MG, GRPEL1, ELOA, POLR2A, GDF7, AKAP13, NLGN4X, PKM, ID4, NET1, ZCCHC24, ERG, PPP4C, ATP9B, COL15A1, CLIP3, COA1, ARHGEF6, CYRIB, SLC27A3, DCTN5, CHD4, PAX8, SEC23B, EPRS1, CASP6, LAMA2, CDC50B, ARFGEF2, SGCD, PDGFRA, ATXN1, BIN1, SNTB1, CC2D1A, CKB, DNM1, CSTF2T, ANK3, GNB1, SIN3B, DPT, NOTCH2, BHLHE40, PLA2G7, HYOU1, ZBTB20, NR2F6, MAP3K12, ADAMTS5, COL16A1, PARVA, PSME4, GSDME, SLC37A4, HOXB6, TCF4, COQ2, MAF, CTSB, SCAPER, PDGFRB, BBIP1, ST14, RETREG1, PDLIM7, CXCL12, G0S2, ADAM28, AAMDC, PKP3, PMEPA1, HHLA1, LMNA, SRI, GSN, KIF2A, FLNA, PEX13, DES, PPIF, NRF1, ACP1, DPF2, FLNC, FBXL5, PRKD3, GOLGA3, VDR, PNP, NUDT11, MGAT4B, ETV6, SKAP2, AP2A2, NRG2, HDGFL3, SPTAN1, ASAP3, ARHGAP10, VPS4A, DNAJB1, RAB27A, ATMIN, ADAM17, CDH1, BNC2, HOXA11, PDLIM4, ZNF34, ARHGAP33, EDNRA, HK2, NIF3L1, PHF1, ATG5, COPA, SCG5, ZNF3, HEPH, NPDC1, XCL1, RASSF4, REM1, CACNG4, SENP3, BUB3, CYB561, EEIG1, STAT6, AKT3, KDELR3, DIAPH1, RASL11B, COL6A2, EIF2S3, PLCE1, FLNB, SEC24D, TRIOBP, SPP1, ACTB, SYDE1, LAD1, KCND3, RFTN1, MYO6, ZDHHC13, F10, FLAD1, TULP3, EZR, ADARB1, RANBP9, CA11, ANGPTL2, TSSC4, ADGRE5, PTPRO, MAOB, HSPA4, WAPL, CTDNEP1, MYL9, NECTIN2, USP34, TRANK1, WDR7, UXS1, APH1A, E2F4, MLH3, DNAJC8, DLX6, SLC7A5, CACNA1G, KMT2A, STX12, ATP6V0B, NONO, LMNB1, FXYD6, NFE2L3, ATG4B, IDH3B, SMARCAL1, ZNF821, ZNF337, XPA, VPS16, SLC39A4, HMGA1, ZNF165, CD47, ARHGAP6, PARM1, HNRNPF, CGGBP1, ZNF93, PCGF2, KIF2C, LGALS1, PTPRA, SLC35E1, THY1, BCR, RNF114, PDP1, POT1, CLEC11A, GLG1, RHBDF2, STX6, FOSB, ABCG2, TMBIM6, HAND1, KRT7, TAF5, DKK3, CPD, PCDH12, CDIPT, CALD1, TRIM25, DPP6, SLC44A4, NPEPPS, STAT1, MTO1, SH3TC1, NSUN6, OGN, TPD52, ELN, ZCCHC10, SFRP4, CHRNA3, CCS, CUX1, CAPG, MAN1C1, ARF6, TAF7L, THYN1, WWTR1, ADGRB3, FTL, ACTA2, TSPYL5, PSMD12, NR2F2, SLC43A3, CYP1B1, MINDY3, CEP63, RAMP1, BTRC, RNF19B, LGR5, UBE2L3, AKAP17A, IL17RB, ANXA4, KLF2, MAGEH1, ZNF324, NEK3, VPS35L, UBE2H, MAGI2, IGFBP5, OAZ2, S100PBP, SMTN, PLEK2, NMT1, PROSER1, CHST7, SERBP1, NAA40, ITIH4, MMP9, NES, PAFAH1B1, SMPD1, C14orf132, EFEMP1, PTN, MITF, FBLN2, LGALS8, B4GAT1, PTBP3, DCHS1, CBX6, CFAP410, SEMA5A, HTR2B, ARTN, STK17A, PTGDS, ZNF266, DCN, MAPKAPK3, KLHL22, PTH1R, CLIP2, LCAT, MAPK8, SF3A2, BCORL1, PTPRK, TMEM158, HSPG2, CES2, TSPYL2, PEX11A, HTRA1, RRP12, CLASP2, PDCD11, RUBCNL, HNRNPA0, SSBP2, FUBP1, PAGE4, PDIA3, CYBA, XPO7, MUC1, P3H3, CAV1, SLF2, ADGRA2, MREG, LARP4B, NEK9, WDR41, CDK16, ASH1L, DDR2, TGIF1, RAB31, MDC1, NDN, ARF3, SOCS5, TPST2, MED1, SLC20A1, HLF, DLC1, MYLK, PLEKHA1, ATP6V0A4, BCL2L1, SORBS3, DFFA, LGMN, EFEMP2, GATA2, PTPRN2, FMO5, VPS37A, NOP16, NRAS, CAND2, ACO1, PRPF4, GART, PHKA1, GDPD5, ADAM12, SLC6A8, HOXD4, ENDOD1, TBC1D22A, RNF10, PTPRF, PAPPA, FBXL7, IGLL5, PIP5K1A, MAP1A, PEX19, PXDC1, G3BP1, FEM1B, NR4A1, SPTBN1, C9orf78, TFRC, AKIRIN1, PATZ1, COX7A1, C1R, CLCN2, VTCN1, SURF1, FXYD1, SETBP1, TCEAL4, SBNO2, GOSR1, EPHA1, DHCR7, THAP11, TPM2, SIDT2, GYPC, QSOX1, KDM1A, ZZEF1, ELF3, SDC1, GK, TSPAN4, SLC7A7, WHRN, COL7A1, FARSA, CA7, ICAM2, ATP11A, GPRASP3, HDAC4, DIP2C, ALMS1, MPP1, NACAD, ZNF580, GPC4, EML2, FOXO1, NBAS, FEZ2, DDX11, PRSS8, VPS28, SPARC, MAST2, CYP46A1, SNAI2, SRPX, CCT5, ETAA1, NCBP2, RGS7, LRRC8B, TYW2, ISLR, PPP1CA, HES1, SLC24A3, CIRBP, KLF5, BLNK, DPYSL2, ACTG2, MCPH1, DPH5, CDC42, CREB3L1, PRDM2, ARPC5L, CXCR4, INPP5A, TNC, PLCG2, CSTB, RAMP2, TGFB1I1, NYNRIN, RUNX1T1, NAA16, ITIH2, TSPO, XYLT1, RGS10, U2SURP, PINLYP, ACSL5, PRDX1, SOS1, MME, ITSN1, IPO4, NMU, GOLGA8N, TP53BP1, APOD, XAB2, RBM8A, DNAJC22, PCBP3, PGD, RWDD3, MAGEL2, NUP62, EML1, PDIA6, UBE2I, TMEM214, KCTD13, COL8A2, OSBPL1A, IRF5, DDAH2, VDAC1, ENPEP, PDE4A, MTFR1, AXL, IFIT5, CACNB3, GLYR1, EPOR, CLDN7, GSTM5, DHCR24, DZIP1, BICRAL, CST6, LDLRAD4, NLGN1, ICAM1, CDKN2C, TAGLN2, PDIA4, SMARCA1, CLINT1, SNRNP70, PLOD2, TIPARP, NDRG3, MED16, PIN1, SYNGR2, COL5A3, CAVIN1, WFS1, CLDN1, ZEB1, TSPAN9, CHMP1B, TDRD3, MUL1, HOXA10, TNS1, TLE4, ABLIM3, GSTT1, ADIPOR1, RAB25, MZF1, USP20, MAX, CFD, SNED1, AGO1, JAG2, DGKD, CD36, NSD2, HSPH1, PTBP2, NINJ2, PKNOX1, LAMA4, SPAG7, SMARCA2, WFDC1, ZNF32, ANO10, PHYHIP, SPINT2, THSD7A, MED22, CEP290, PPID, USP48, HSD17B6, LZTR1, TSPAN1, FAM53B, SLC44A1, GPM6B, TBL1X, PRKACA, SKIL, SLC50A1, LIMS2, SNAPC5, KLK1, GPRC5A, APLP2, MED6, STX8, FAH, MET, WDR55, ARHGEF40, CADM1, EFS, NR4A2, CDH13, PTCH1, BMERB1, OPA1, NMT2, ADGRL1, CTNNA1, ZNF248, PHEX, GAPDH, PHF20L1, AP1M2, ANP32A, LRP3, PCCB, OSR2, SLC16A1, PRKCI, SCD, EFCAB14, CNOT8, RRBP1, SMURF1, CA8, CTSC, NID1, ATP2A3, FEZ1, KCNG1, ASB1, GRSF1, MAPK3, CLDN5, DIPK1A, COX11, ADISSP, CEP43, STON1, SLCO3A1, WNT5B, PCM1, CNN1, SLC39A14, ACTN1, FTO, EMP3, DDX3X, FYCO1, SMARCC1, TIMP3, CELSR2, EIF3I, L3MBTL1, PRKAB1, RIOK3, TKT, TUBG2, MMP19, GABRP, DNASE2, RASL12, COL5A1, USP46, ABCB4, ABCC1, NTAN1, HOXB2, NAPA, RMND5A, ACACB, LPAR1, BRD3, SLC66A2, RABGAP1, NUMA1, AGRN, CBR3, EHD2, MAPK10, ADAM10, GADD45G, RBM47, APBB2, PROM1, SS18, GGA2, RIPK2, PPP6R2, RBM10, TMOD1, TBC1D13, CYLD, VASH1, FOXJ2, OLFML1, SPAG9, TMT1A, TBX3, AR, FYB1, BUD23, SEL1L3, GTF3C1, MID1, FRS3, BARD1, PLCL1, VGLL3, DIO2, PLA2G4C, NRP1, UGCG, ARHGEF15, SRF, BRD3OS, TUBGCP4, KCNJ8, PMAIP1, ALAD, F2RL1, CACNA1H, OLFM1, PLS1, DPYSL4, PAK3, ORAI3, KLF4, ZEB2, WNT4, CAVIN3, TNFSF10, CRMP1, RANGAP1, JAM3, ATP6V0C, GNA12, CRISPLD2, IL15, CYP26A1, ATF7IP, SAP18, LRP10, TOP3A, NOLC1, PGAP2, SAFB2, ASMTL, TTC22, LAPTM4B, TNFRSF10B, PSMB3, COL14A1, LPAR3, MAP4, NFATC2IP, MAP7D3, SLC17A5, BDKRB2, NISCH, ZDHHC14, MSRB2, USP12, CACNA1D, KHSRP, KANK2, NR3C1, TAPBP, ECPAS, CAPN3, ARMCX1, KLF11, CSPG4, TRPC1, DLG5, JPT1, PEG3, NFE2, THEMIS2, ALDOA, GLUD1, MYO15B, SLC52A2, SKP2, CEBPG, SIPA1L1, IL17RC, KLF12, GOT1, NCOR2, SGPL1, HSD11B2, DENND2A, MLXIP, ENO1, SALL2, TAGLN, EIF2S2
Column: 12672_2025_2086_MOESM3_ESM.xlsx-GSE36389筛选基因结果后-Gene_symbol

Genes (1118): CDCA3, IRS1, HMGA2, MITF, TSPYL5, ARMCX2, CXCL10, PDPN, NAP1L3, DSC2, SPAG5, DENND2A, RUNX1T1, NCF2, PTPN22, CBX7, RCC1, SOCS2, TMEM35A, ZNF426, DIS3, RBPMS, ZMIZ1, GSPT2, CD163, PAQR4, MYO15B, SMPDL3B, IQGAP2, SDC1, BSPRY, TEK, TCEAL2, FOXO1, TGFA, GDF15, MEIS2, LIAS, ENPP2, AP1S1, GMDS, LMNB2, MMP9, DET1, EZR, DHFR, CYB5A, MIF, C1QBP, CDC7, ACP1, PRSS8, MPZL2, KRT8, TUBB4B, HSD17B11, ARPC1B, DIXDC1, JPT1, CYLD, MAGEH1, DCN, FGF7, PDE1A, PSMD14, SMC4, ETNK1, ADIRF, MLEC, KLF2, AQP1, TRIM9, EFHD1, DCTPP1, CENPE, NDN, PRKCZ, ADAMDEC1, TNFRSF12A, ZFP2, TRHDE, NDRG2, TNFAIP6, GCH1, CTSC, LRRFIP1, TM4SF1, CCL18, PIERCE1, PLK3, PIK3R1, GGH, GRHL2, MAD2L1, ABHD5, RAD51AP1, ARHGEF5, TIMP3, DSTYK, RBM47, SMAGP, PGK1, KIF14, TGFBR3, PIK3R3, SIM2, LMOD1, MAP2K6, RAB25, SMPDL3A, SSR1, PPIF, ALMS1, KIF15, TTC28, CDK17, BCKDHB, ERBB4, CLDN7, MTMR11, PLPP2, WSB2, APBB1, HDGFL3, DDAH1, CKS2, DIPK1A, FGFR2, LYPLA1, CTSS, MT1G, ABCC3, PTGIS, HSPA4, FBXL7, GOLGA4, VDAC1, TRPM4, PKD2, PPIC, CXCL3, PPP1R3C, SFRP4, ZNF394, DLAT, ADH1B, MT1H, KRIT1, GAS7, TLR2, ITGA4, NDC80, TBX3, SYNE1, DCAF16, TAGLN2, SLC67A1, LAPTM4B, ITPR3, SYK, MGST2, SH2D4A, TSPO, TXNIP, CAVIN1, CLIP3, RASIP1, PLCL2, DBI, AHNAK2, JADE2, ALDH3B2, ACOT13, PKP2, EIPR1, EFNB3, DRC9, DCHS1, PYCARD, PGM5, APOD, EIF4E, TM7SF2, NUDT21, SMC2, VCAN, KCNN4, WNT2, PDS5B, HPCAL1, CDCP1, FERMT1, MUC1, ZBED2, EHF, HK2, MKI67, GTSE1, TBC1D1, GRK5, ALOX5AP, LRRC49, VSTM4, NCAPG, MXRA8, EPCAM, CHRDL1, ANKEF1, FLCN, PEG3, KIF2C, RPS6KA2, GADD45G, PDGFRA, CENPN, NUSAP1, SNAP25, ANP32E, BMAL2, SLC35F2, BNIP3, FGF2, ECHDC3, DLX5, PCK2, TP53I3, CCND1, NEFM, OCLN, WT1, KLF5, KRT19, ZNF667, SORBS1, AP1M2, CREB3L2, MMRN2, MT1F, CDC45, CCNE1, H2BC5, CNDP2, MT2A, KIDINS220, MAST4, MEF2C, SLC26A2, HSPB7, MYO1B, C1orf116, NMT2, CST6, SCD, CENPU, PHLDA1, SUN1, NMU, POLQ, KCNAB1, FGF13, CBLC, HTR2B, PRC1, ANP32A, CRBN, CXCL9, PRKX, OSBPL1A, CA2, GATAD1, MFAP3L, ASPN, ACLY, ADISSP, PKP3, TRO, NLRP2, BHMT2, GLRX, H2AC6, CASP4, CAPG, SAT1, TPI1, SAR1B, PPP3R1, ZBTB38, CDIP1, HLA-DPA1, HOXD10, FRZB, OAS2, RECK, LAMA4, FUT2, GDE1, IGF2BP3, TROAP, PSD, ECT2, VTCN1, GINS1, OLFML3, EPB41L4B, LYZ, HTATIP2, PDLIM4, RNASET2, NFE2L3, CDK2AP2, TCF4, C2orf68, KDELR2, PDIA3, LTBP4, PPA1, SLC1A3, ERBB3, PGD, HMGCR, FAM8A1, BIK, SELENOP, OAS3, PBK, MYH11, EFS, LPP, HOXD9, SOX15, CAVIN2, VDR, MXRA5, NEDD9, AKAP9, ARHGAP6, ENTPD3, FAXDC2, ESPL1, FXYD3, LAMC2, DSP, SPTSSA, CIB1, CLIC2, FXYD1, ADCY9, CEP55, WNK1, ZNF136, PLEKHB2, MMP12, RAB20, CDKN2A, SYT17, HJURP, CCDC69, ZNF451, LYN, PHLDA2, SGCE, SOWAHC, MRPL15, NDRG4, IFI6, FA2H, COBLL1, CDKN3, GFPT2, EML2, SLC7A1, HDAC5, ZCCHC24, REEP5, KLHL21, DESI1, C1orf21, MED13L, NUDT3, IRS2, RRM2, ZDHHC17, MALL, PARVA, KDELR3, MT1E, MYO5C, SQLE, LSR, DENND2B, CLIC5, DUSP10, SLC37A1, ARMC9, SERINC5, CEP68, TJP3, TMC5, LDHA, TMED3, GATA6, TCEAL1, UBE2N, ZNF665, TTK, LOC728392, IFI27, GALNT12, TUBA4A, ALDH3A2, WFDC2, PSD3, NAB2, YWHAZ, SLC24A3, BCL2, GFPT1, INPP5A, BEX1, NBEA, CA11, BEND5, DDIT4, DCXR, PRR16, FBLN5, FGFR1, MAF, TK1, FDXR, STARD13, ISG20, SNCAIP, SNRK, LRRC8B, EPS8L2, NDC1, SLC31A2, PALLD, CPEB1, PDP1, CDCA8, RGS2, CACNB3, ATP2A2, LARP6, ACSM3, MRPL13, PCNX1, MRPS12, SREK1IP1, KDR, PCCB, GPM6A, ABCB1, NUAK1, FXYD6, GAD1, SH3BP5, LIMS2, MEIS1, ZNF135, ANXA2, TOM1L1, STXBP1, STEAP1, HLF, MYBL2, KCNMB1, ME3, KPNA2, CCNB1, PALM, KCNJ8, NUMA1, TFRC, IDE, PKIG, SQOR, MCCC2, TSPYL4, SLC39A4, PTPN13, FOLR1, SETBP1, NOVA1, TBC1D2B, GALE, EPB41L3, ABI3BP, SYNGR2, PSIP1, SORD, PLS1, NR2F2, FZD5, SAMHD1, LDB2, EHBP1, UCHL3, KLF11, ATRNL1, ENPP4, ESRP1, SNCA, ENPP1, DUSP6, ATM, OSTF1, PDLIM3, ST14, TLE4, KCNMA1, CDKL1, RPN2, ERO1A, HERC5, PCNA, CLCF1, E2F5, PHLPP2, FOXN3, C1GALT1, TRIP13, GMNN, CCNO, SYN2, PAK3, KIF11, HMBS, GNAL, NCAPH, ROR2, AASS, RPS6KA1, RPRD1A, RBFOX2, FOXL2, NPR2, HSD17B6, ECPAS, UNKL, CHEK1, STAT1, PTGS1, MELK, CCNB2, KCNK1, ADGRF5, ITPR1, CCN5, SETMAR, IRF6, PHF1, TIMELESS, ENC1, PAICS, MAPK13, MST1R, FOXM1, CRIP1, RAD51, GNG11, AR, TSPYL2, ANG, STEAP3, NINL, DENND5B, SYT11, CDC20, ABCC4, CENPM, ADAMTSL3, ADGRE5, PNP, KCNK3, ENPEP, COLEC12, PBX1, TGIF2, GSR, CSDC2, PNMA8A, RAP1GAP, LY75, ARHGEF10, LRBA, STON1, FBXO17, RIDA, MDFIC, CARMIL1, IFI44, EMX2, REEP1, ORMDL2, TGFB1I1, PDE8B, ELOVL6, CTSK, RRAD, RNF144A, DYNC1I1, MYO10, BCL2A1, SFRP1, ZFP36L2, ANXA3, FAM50B, EMCN, TBL1X, STK17A, BLNK, PRNP, SMIM7, CDC25A, LIPG, PTTG1, UBXN7, CFDP1, TNFRSF10B, DNAJC15, CSTB, HNMT, JAM3, ZC3H7B, MT1HL1, GPI, GALNT3, EIF5A, PTGFR, ICA1, FCGR3B, IL1RN, EFEMP1, PLK4, GPR22, ARL4C, RCAN2, RIPK2, ITGB8, OSR2, BCHE, ADAMTS5, GAPDH, MAPK10, PSAT1, ANXA1, CDK1, LRRC1, TYMS, KIF18B, MT1M, MPZL1, APOBEC3B, STIL, AURKA, NDP, PDIA4, SPINT1, FKBP11, OGN, TACC1, SLC7A11, NAALAD2, ADAM9, SFN, TALDO1, SERPINB3, COL1A2, EFCAB11, LRRC2, EZH2, ATP6V0E2, HNRNPDL, CD24, SLC1A4, F2RL1, PNISR, AREG, NCALD, ABCA6, PCP4, DTL, NFASC, SMN1, PIGF, KIF18A, HMMR, PRLR, MPHOSPH8, ENDOG, PIAS1, CD2AP, MREG, IFI44L, SRSF11, DSG2, SCARA3, ZNF248, NRXN2, ESR1, FNBP1, IL7, TGFBI, USP18, SH3BGRL3, KRT18, MAMLD1, NUDT11, TPX2, H1-2, ENO1, ERG, SERPINB1, NEDD4, ACSL3, PRAME, MCOLN3, FANCA, SOBP, PAX8, CTSB, ZNF160, EZH1, ECM2, JCAD, DENND2D, HOXD11, SYNCRIP, PCLAF, IGFBP3, PPP1R12B, PLCH1, DIP2C, NOP16, TMBIM6, ASPA, BID, TSPAN1, CDO1, GALNT10, NAP1L2, CMC2, RNF38, SLC25A10, ZBTB20, LMO3, IVNS1ABP, MYLK, PPP1R12A, HOXA5, ZBTB43, S100A11, LRP8, FAM107A, PDXK, ADARB1, IDH2, SHCBP1, TIE1, BTG1, TXN, GABBR1, CDC42EP3, ABCG2, SNX1, KIF20A, COL4A6, UCP2, PAPPA, MTHFD2, MYO6, ZNF506, TNS1, NUP210, OIP5, ATAD2, NBL1, PDE2A, ACACB, IL13RA1, PSMB8, FAM184A, PAFAH1B3, ZFTA, FANCI, TFAP2A, TMPRSS3, ADA, MOB1A, ZFPM2, CXADR, STAT5B, S100A10, CXCL12, SPAG9, MPDU1, TMPRSS4, SPARCL1, UBE2S, SHC2, TMC6, ADGRG2, RUFY3, ZNF302, TRA2A, PRKCA, KANK2, PER3, SAR1A, SSBP2, JUN, RNASEH2A, CLDN5, AKAP11, LAD1, HMGB3, ISLR, CRYBG3, STS, CEP43, PLA2G4C, SLC27A2, ST3GAL5, CDC6, PPP1R13L, UBL3, TOP2A, LMNB1, ZC3HAV1, PLPP3, CYB561, MAL, SATB1, LRRC37A3, POGZ, NCAM1, MTCH2, AGR2, SLC15A2, AP1S2, COL6A1, CIRBP, BLM, MTHFD1, GHR, TRPC4, MCM4, CDKN1C, SPINT2, PAWR, TACC3, KCNJ2, TNC, CDK5, POU6F1, TACSTD2, COL6A2, FGFBP1, EVC, UBE2C, ATP1A1, SH3PXD2A, PSME4, NR1D2, MIPEP, BORA, INSR, ADK, ANK2, SLC25A15, CCNA2, DCX, SPA17, ZDHHC14, DHCR24, NRAS, GNA15, MAP7, MECP2, ERAP1, ISG15, RAMP1, GPLD1, GOT1, DUSP14, MLF1, UBE2I, EFEMP2, KCND2, ADCY7, PDZRN3, DST, HOOK1, STX16, SCNN1A, SNED1, LAP3, RACGAP1, TIGAR, IDO1, EPM2AIP1, TMOD1, DPP4, PRUNE2, AOX1, COX20, TRPC1, SLC29A2, LLGL2, ARF3, GAREM1, FERMT2, GPR137B, CTSF, AEBP1, NFATC1, GSTM5, PGAP4, GNAS, CLK1, KCNN2, P4HB, ARID5B, PTPRR, TAP2, MET, ABCA8, CCNE2, TGM2, NUPR1, BNC2, DPP3, ATG14, RIPK4, PRR15L, RAD54B, TPD52L1, CAP2, PERP, CAND2, GNB5, FBXO9, BMERB1, CHPT1, CFB, FYN, CALD1, GFUS, RMDN1, SMYD2, GPRASP1, NR2F1, DLGAP5, CEP135, PSENEN, SEC23B, VAMP8, PMP22, SVIL, BST2, TMED5, CTSZ, ETHE1, MCM10, LCAT, CYBA, NR3C1, AURKB, SLK, TPST1, ASPM, JAM2, CNOT4, TNS2, TLR3, CALHM2, PADI2, EGFL7, PDGFRB, PLA2G4A, ZNF91, CASP1, SHISAL1, ARMCX1, TRAF4, NEK2, LGR4, PCBP3, BUB1, KIF23, CALML4, NME1, FAM117A, CD47, GAS1, PTGER3, GSDME, LGMN, ZBTB16, IDH1, EDNRA, UST, CYP1B1, ZWINT, PSMB10, TRIM14, PLAGL1, DNAJC12, LRRC59, OLFML2A, ZNF430, ARSA, TUBG1, PLCE1, MALT1, PLN, RERE, ELF3, REPS1, PLA2G12A, EREG, GATA3, GAS6, SDF2L1, MAGEL2, FEN1, HGD, IFT38, TKT, N4BP2L2, SCO2, MXRA7, DES, WWC1, PTPRN2, IGF1R, SULF1, SGF29, CCDC181, CKAP2, GCA, TPD52, FAT1, HLA-DMB, TMEM47, NTRK3, CACNB2, TNNC1, RFTN1, THRA, PTPRD, SEL1L3, APEH, PTPN3, AKT3, ADGRA2, RASL12, ATP8B4, ZEB1, KIF2A, C14orf132, BACH2, TAP1, NQO1, N4BP2L1, SALL2, KIF4A, LOXL1, MAOB, IL1R2, GATA2, EPPK1, PRELID3B, ASF1B, OBSL1, CAPN6, STK17B, FYCO1, FAM110B, CLDN4, F11R, PGAP6, MT1X, PROS1, CHRD, PTBP3, RAI2, BAX, ITPKB, BEX4, IGFBP6, E2F8, RNASE4, HOXD4, SMAD3, ST8SIA1, CDH13, WASF3, OAS1, CENPF, BIRC5, LSM4, RADX, CLU, TULP3, S100A3, FHL1, PARP8, GCHFR, PLLP, CDH1, BUB1B, HS3ST1, ZSCAN18, OSBPL3
Column: 12672_2025_2086_MOESM4_ESM.xlsx-GSE63678筛选基因结果后-Gene_symbol

Paper: PMC11926321
